Paper: PMC9273898
Source: Rummagene, which extracts columns of genes from supplementary tables. Genes are given as human symbols even where the study used another organism, and not in the table's order.

Column: Table_1.docx-0-Gene_symbol
Caption: A total of 134 DEGs were identified after consolidation and batch normalization (Figure 2A; **Supplementary Table S1**)  Click here for additional data file
Genes (134): ACE2, ACTA2, AFM, ALB, ALDH6A1, ALDH8A1, ALDOB, APOH, APOLD1, APOM, ATF3, AZGP1, BBOX1, BHMT, BHMT2, C1QA, C1QB, C3, C3AR1, CALB1, CCL4, CD14, CD36, CD48, CD52, CD53, CD69, CEBPD, CLDN8, COL15A1, COL1A1, COL1A2, COL6A3, CRYM, CSF1R, CSTA, CUBN, CX3CR1, CXCL14, CYBB, CYP27B1, CYP3A7, CYP4F2, DEFB1, DIO1, DNAJB1, DPEP1, DPYS, DUSP1, ECM1, EGF, EGR1, FABP1, FBP1, FCER1G, FCN1, FMO1, FN1, FOS, FOSB, G6PC1, GATA3, GATM, GBA3, GDF15, GLYAT, GPR65, GSTA1, GZMA, HAO2, HBB, HCK, HCLS1, HLX, HPD, HRG, HSD11B2, HTR2B, IDO1, IFI30, IL10RA, ITGB2, KCNK5, LAPTM5, LPAR6, LRRC19, LTF, LYZ, MGAM, MS4A6A, NCF2, NETO2, NFIL3, NR4A1, NR4A2, PAH, PBLD, PCK1, PDK4, PHLDA2, PIPOX, PLAC8, PLG, POSTN, PRODH2, PYCARD, RBP4, RNF186, RRM2, SDC1, SLC13A1, SLC13A3, SLC17A1, SLC17A3, SLC19A2, SLC22A11, SLC22A6, SLC22A8, SLC27A2, SLC2A2, SLC47A1, SLC7A9, SOX17, TAGLN, TCIM, TGFBI, TIPARP, TMSB15A, TYROBP, UGT2A3, UMOD, VSIG4, XPNPEP2, ZFP36
